Gene lists read by software from the paper's tables and supplementary files (Rummagene). Names were converted to human gene symbols, whatever the organism studied; row order is not kept.

Genes (48): ANGPT2 APOE CA4 CAMK2D CCL20 CCL5 CFI CLEC11A COLEC12 CSF3 CST2 CTSS CX3CL1 CXCL1 CXCL10 CXCL5 CXCL8 DNAJB1 EDA FGF18 HNRNPAB ICAM1 IGFBP4 IL37 IL6 IMPDH1 INHBA JAG1 KPNA2 LYN MAPK8 MATN2 MMP10 NID1 NMT1 NRP1 PLAU PLCG1 SELE SERPINA5 SPON1 STC1 TIMP1 TNC TNF TNFAIP6 UBB XRCC6
Column: 41598_2021_Article_90496.nxml--Gene_symbol
Caption: corresponding intracellular and extracellular protein levels (expressed as fold changes) are shown in Table **2**  List of 53 differentially expressed proteins and their corresponding intracellular and extracellular protein levels (expressed as fold changes) following TNFα treatment in hyperglycemia condition versus hyperglycemia alonep valueCCL5CTSSIGFBP4INHBAJAG1SELEC1QA/B/CCXCL8LYNMAPK8NID1NRP1ANGPT2APOECA4CAMK2DCCL20CFICLEC11ACOLEC12CSF3CST2CX3CL1CXCL1CXCL10CXCL3/L2CXCL5DNAJB1EDAFGF18HNRNPABICAM1IL37IL6IMPDH1INHBA/BBKPNA2MATN2MMP10NMT1PLAUPLCG1SERPINA5SPON1STC1TIMP1TNCTNFTNFAIP6UBBXRCC6

Paper: PMC8160214
